Source: Rummagene, which extracts columns of genes from supplementary tables. Genes are given as human symbols even where the study used another organism, and not in the table's order.

Genes (8): C12orf57 C2 C3 C4A C5 C6 C7 C9
Column: jf5c08819.nxml-1-compound

Paper: PMC12550835
